Paper: PMC12657556
Gene lists read by software from the paper's tables and supplementary files (Rummagene). Names were converted to human gene symbols, whatever the organism studied; row order is not kept.

Column: 12035_2025_5515_MOESM1_ESM.docx-1-10_TOP_proteins_1
Genes (15): HNRNPA2B1 UCHL1 LMNB1 GAPDH H1-4 H3C1 TUBB2A LMNB2 ACTB H4C1 TUBA1B TUBB4B RPS27A DPYSL3 H1-5

Column: 12035_2025_5515_MOESM2_ESM.xlsx-NUCLEI-Unnamed_4
Genes (465): PPM1B MICOS13 MOB1A NIF3L1 RTN4 METTL17 CDK17 PIAS3 GLRX UBE2K IRF9 RABGAP1L AMDHD2 NEXMIF DCTPP1 ZCCHC12 ZNF500 ZNF593 INCENP PIMREG SLC39A9 ZNF749 SORBS2 RPS21 NUDT11 NOPCHAP1 ACACB DNAJC21 HACE1 ITPR1 PURG WWP2 ZNF507 USP28 PSRC1 CSRP2 ZC3H10 LYAR P4HA2 ZNF213 CELF5 PAFAH1B2 PPP1R9B N4BP1 TSNAX UBE2E2 DES S100A1 PDE4D HMG20B ZNF146 IQSEC1 NPEPL1 ZNF486 ABCC6 CHML SP1 RAD23A OTUB2 CDCA5 CENPI PITPNC1 CENPK CCNJ RNF7 CPEB3 KIF23 ARL2BP DTX4 PITHD1 TCF3 SIRT2 FBXL4 ZFP30 GMCL1 NCOA4 PINX1 FYN PALLD POU2F2 CETN3 PFDN5 PM20D2 NEDD4L ARHGDIA CALCOCO1 ZDHHC5 RAB6A RNF138 TSPYL2 NDRG1 ACTN4 ZNF391 YWHAB VMP1 ADARB2 CHM SPAG5 GPATCH2 TCTN3 PFDN2 PRKACA TTN GBP2 SKIL ZNF420 ZNF501 SURF2 CENPX APLP1 SYCE1 MAPT PPM1E APBA1 LAMB1 ZNF550 YWHAG CAMK2A ZNF274 ERF TMX4 GINS3 SUMO2 CRABP1 CHTF8 HLTF TEX264 PSME3IP1 IL17RD CFDP1 PLEKHO1 JUNB NGRN FAAP100 ATP8A2 CRABP2 PRKG1 UBE2E1 ANGEL1 KLF16 MIS18A PDLIM7 PCLAF ZNF93 HSPB1 MSANTD1 DHCR24 TACC2 DHCR7 TARBP1 CPEB2 ATAD2 CPEB4 RREB1 SP3 DGUOK RNASEH2C SARNP KPNA3 SMDT1 CARD19 CCDC86 G3BP1 TBC1D1 KCTD15 ZNF7 PPRC1 SIX3 PLTP TCF7L1 TYMS C2CD2 VIM AKAP11 PEA15 UAP1 EXO1 PCNP COMMD1 ROGDI NAV3 SWAP70 ESF1 LCOR POLR2J2 WWP1 HDAC11 CENPL ZC3H15 ZNF524 TYRO3 TPI1 GNB1L LENG1 SPTY2D1 MAP2K6 FYRD1 UVSSA SETD7 FTH1 FABP3 RNH1 KIF20B PKNOX1 CCDC82 TIMELESS CRIPT PRNP PARP6 KDM4C MOB2 DPF3 NHLH2 RGS3 EPOP COTL1 KPNA4 NPEPPS TACC1 DRG1 TEAD4 CNDP2 TET3 TCF4 ERI1 PKN2 PIAS1 NSG1 CLIP2 FTSJ1 KDM4D NUDT3 CDKN1B TRPS1 KIF22 CEP152 CAMK1 NDUFB5 ZRANB2 PRC1 FOS YWHAZ PLCXD2 PRKCA ABRAXAS1 CALR MLLT10 SH3GLB1 PSME2 TRIM66 HIRIP3 XPA CCNB2 NCOA3 ZNF808 PPP1R7 BCL2 FDPS NET1 GPBP1 EFNB1 ZNF641 PRMT2 PDLIM4 CSTB NUCLEOLIN CIC ZNF25 ACOT7 CEMIP CALB1 LIMD2 RTN1 SORT1 HASPIN LIPA PSME1 PDE4DIP SKI APC POLR1F RBFOX3 UIMC1 TFAP4 GRIPAP1 RABGEF1 YWHAQ BOD1L1 MKI67 SGK2 BRSK1 TCIRG1 PTPMT1 OPTN CRCP NEUROD1 NUDC ZNF766 SYAP1 STARD3 ZCCHC9 FCHO1 RRN3 UBE2N MND1 CMTR2 AURKB TAF4B SCD NPM3 SREBF1 KLHL41 PRUNE1 ATXN1 RAB40B WWOX TIMM13 CC2D1A SYN1 TESC NAXE ACLY MCM2 GYG2 PPCS ZFP41 LMO3 RPL30 CASP3 PAK6 APLP2 SPAG1 MACROD1 DAG1 RPS27A SMURF1 DPM1 PAXX ZNF414 KIF14 SH3BGRL2 NCAPH POLR1H CAMK4 ANKRD10 TRIM25 DCUN1D4 TUBB3 B4GALT2 LDB2 UCHL1 SCRN1 G2E3 ELOF1 TMEM97 HAUS7 S100A4 PPP2R5A SH3GLB2 MAPKBP1 CRK CHD5 ZNF350 NSFL1C MCM6 ZSCAN9 ZNF709 SAPCD2 PCM1 BCL11A USP30 MAPK14 CDCA7L UBQLN2 CYCS CENPH H2BC12 SMAD5 ARID3B DYRK2 RBMS2 HMGN1 MMS22L OXR1 ANKRD16 TFE3 ZNF653 SNF8 SLBP CTSL POU4F2 CDK5R1 DCUN1D2 EPN3 TAGLN3 PDIA3 PAPOLA DERPC TMF1 SIRT1 DCUN1D1 CDK2AP1 CENPN GPATCH4 PTPA ZNF589 PPP2R5D PPP2R5B NACAD BMPR2 LORICRIN EYA3 EIF2D RPS19BP1 BTF3 SSH3 FAM222B WRN LAGE3 R3HDM2 HMGN4 PAK5 TCEA2 IKZF2 PLAGL2 JAZF1 LTF NAV2 SNRNP35 SELENBP1 CRTC3 CKAP2 FAM169A COA7 CEP20 NME1 TSPYL4 PTMA SEC14L1 KIF2C PAK1 CEP43 DTNBP1 YWHAE ORC6 CENPS UBE2C ZNF490 RMI1 ARMC7 CXXC5 MAGOH RAB6B DCAF4 ACACA POLR1G RPS12 PIP4K2B PAWR LTA4H SPATA2 EBP ASAP3 ZNF771 SS18

Column: 12035_2025_5515_MOESM3_ESM.xlsx-OT-ASTRAL_LYSATES-Unnamed_2
Genes (180): GRM2 ANKRD46 S100B DOCK9 CD46 MARCHF6 MAP3K20 NCAPD3 HNRNPA3 SPOP ENPP1 EPHA5 CFAP97 PRDM15 SLC49A4 RFK RCBTB1 SCRT1 SIX4 PCDHB11 RLIG1 ASAH1 SLC22A15 MLLT3 ATPAF1 MFGE8 PAIP2 MKNK2 CCNB1 PJA1 SLC25A29 RBX1 ANAPC15 ZSCAN26 TIMM23 TBC1D25 SLC4A10 OLFM2 COMMD8 MACROD2 WASHC2C CLPTM1L KIAA2013 TSPAN9 FBXO44 AIG1 EPG5 PVR SLC16A2 SH3KBP1 BMPR1A AKR1B15 MOB3A NTNG2 RHOA MED19 TBL1X ABHD4 ARMH4 ZNF254 AXIN1 PCNX3 RNF13 SLC35B2 TMEM151B MBIP SBNO2 MANBA RBM24 PSMC3IP SLC38A10 SLC38A9 SPNS1 SKI PPP1R37 SENP2 INSM1 CCDC136 IFT20 TNRC18 NETO2 VSTM2A ITPK1 ADCY3 TMEM9 DPF3 KIDINS220 GABARAPL1 SLC22A17 SMAD2 CDR2L PLBD2 TNS1 OFD1 NUDT19 NPC2 POLR3GL CDK18 MRPL52 SVBP MIER1 CBX4 PNMA1 SLC36A4 COX6A1 EPAS1 NUSAP1 TSPAN6 TTC33 TAF13 MIEF1 ASIC1 ARL6IP1 SLC17A6 ASXL1 KCNK10 GRN PKP1 MORF4L1 RTL8A TLE5 GIGYF1 PDE6D ATXN7L2 HADHA ZHX1 UBN2 GABARAP DPYS PSEN2 GLG1 PCLAF BCO1 PALM2AKAP2 FAT2 S100A9 SLC30A1 DNAJC14 RBIS CHST14 NCALD BLOC1S6 PKIG ACAA1 SYTL2 ABCB8 H3-3A PWWP3A WDFY1 ACTC1 ATP2C1 MSI2 ALX1 YRDC MGAT4A TRMT10A SUPT3H BCKDK SCG2 TMEM198 CKS2 CDK17 METTL15 GNG2 CCDC106 CPE CMC1 EEIG2 CYSTM1 FGF14 TMEM115 BCL2 SIPA1 RFX3 CTSL MMP16 EIF4E3 TMEM126B UBN1 PLPP3

Column: 12035_2025_5515_MOESM3_ESM.xlsx-OT-ASTRAL_LYSATES-Unnamed_4
Genes (204): LCN1 DRAXIN ZBED8 ROMO1 GJC1 LRCH3 GPX7 MT-CYB ALG10 CDK3 YAF2 IFT46 CROT CSGALNACT1 UVSSA LIMS1 PISD PARD6G LAMA5 ADAM9 DYNC2LI1 DBI DSTN WDR25 NAT1 EID2 PAN3 CMC2 SURF4 HYPK NDUFB7 WBP1L DNAJC15 EIF4E2 RBBP9 FZD8 VCPKMT KYAT1 MRPS12 COA1 RPS7 FPGS GPAM FGF12 MOXD1 DAP ZNF141 FAU MFNG FAM111B NDRG2 TOR1A TULP4 SCML4 DGCR2 MRPS24 NDUFAB1 PHOSPHO2 APOL4 CUEDC1 SDHC NR2F2 PGK2 ADPGK SMIM12 ADCK1 H2BC5 STX1A PCBP4 AP2S1 TIMM22 PWP1 SLC25A28 TMEM256 C2CD2 RNF114 BPIFA1 NXT1 SOAT1 ARL1 RNASEH1 BANF1 LIPA CNDP2 RCHY1 NXF3 AIMP2 CDIPT MYO1A GLRX EML5 NUF2 GPR87 KLHDC10 DTWD2 DUSP23 SYN3 DTD2 FNTA ISCU MRPL12 TMEM178A UBQLN1 TUSC1 ZNF568 ACTG1 CNTFR LMAN2L MEIS1 ORC6 NSD1 MT-ATP6 CYB561 NDUFB6 COX6C CSNK2A2 ISOC2 PIGQ MAX KCTD7 PLEKHG3 PIK3IP1 VOPP1 EYA2 ONECUT2 BEX4 PEX10 ZNF48 RAB9B BASP1 HMGN4 H2BC26 PRKAB1 PLCXD3 RAB6D STK16 TUBA1C MTURN SELENOI C1orf52 TRO NPRL3 IGFBP5 SEC22A SCGB1D2 TATDN3 ITGA6 HDAC3 NEMP1 ZBTB18 SNX24 PRKAG2 COA6 UBE2B KLHL4 PTTG1IP MRC2 LGALS7 PRDM10 UQCRH HEMK2 FAM131B GMEB2 LAMTOR5 COX7A2 CST6 PEDS1 HELZ2 MBTPS2 DENND6A RNF185 LPGAT1 RXRA SLC38A5 MAU2 GRIK5 RTTN FHL1 RPGR TBC1D1 USP25 APOC3 FRRS1L NARF CNOT6 CLN6 SEC11A TXN2 PPT2 CMPK1 FURIN MRPL32 COMMD4 ZNF24 TJP2 MEN1 FSAF1 COQ10A CSNK2A1 EIF3M UBE2F RAB5B ZNF91 IVL

Column: 12035_2025_5515_MOESM3_ESM.xlsx-OT-ASTRAL_LYSATES-Unnamed_6
Genes (189): GPCPD1 RETREG2 ADIPOR1 NRP1 FGFR1 PTMA POLK SPATS2L CYB5B PCYT1B TMEM151A GPR107 PCDHB3 GDPD5 GNB4 ZNF436 LCORL KPLCE CLDN6 RELN ANKDD1A ABHD5 RPGRIP1L NAB1 FAT3 CETN3 CHL1 INO80C TEX264 BLOC1S3 BCAS3 SEZ6L2 RBP1 PCDHA10 CACHD1 EPHB1 TMEM121B TMEM53 SEMA4G SNX9 FOXJ2 MMGT1 ROR1 NRSN2 ZSCAN9 KCTD2 SNN ZBTB39 RELL2 ACSL4 METTL17 MAP3K13 IDI1 CLMP SLC5A6 GABBR2 RRBP1 CLCN6 BMERB1 RPUSD4 TRUB2 LRP11 DAG1 CLCN5 GLCE TXNL4B HMGN1 NCR3LG1 GRIA2 KLHDC3 MAN2B2 ARID3B IL1RAP PXDN SYNGAP1 ZSCAN12 MTMR4 TIMM17A FBXL12 CAMKMT SLC19A2 SHISA7 PGAP4 FADS1 PACSIN3 MIB1 YIPF4 NPDC1 HCN3 ST6GAL1 BLVRB PTPN21 MTMR3 MARCHF8 MAP6D1 DIRAS1 CSRP2 RAB33B SCRT2 LGI1 PNMA8C GTPBP2 TSPAN14 IDH1 PCDH7 KLHDC8A AGT CNKSR3 CNN2 RETREG3 MLH3 TRIM65 TMEM258 MGAT2 MTUS2 LPAR2 FZD1 ENDOG HLA-B DHCR24 SLC26A11 FXYD6 PI4K2A NCOA7 MFSD11 YBX2 ATG2A TMEM167B RETREG1 NDNF LRIG2 PCDHGA5 SPG21 TMEM97 MAP1LC3A FNIP2 GRIA1 TPRG1L SFT2D2 ZNF407 TAOK3 APBB3 SH3GL2 ABHD17B PTP4A3 LDLR TMEM86A DDR1 GJA1 ZFAND5 SV2A JAK1 PFKFB4 GAREM2 FBXL20 VASH2 ZUP1 TMEM135 SLIT2 NINJ2 SORT1 PTMS GLI3 KIF17 IL13RA1 ZNF740 RCAN1 MCF2L PCYT2 GPT2 AKAP12 ABHD17C ECHS1 MRPS18C SARAF ACSL3 IGFBPL1 EMX2 KCNAB2 RB1CC1 ZNF169 UQCC4 C2CD3 PRXL2A SNRNP48 TGFB1 IL17RD ARF5 PREPL

Column: 12035_2025_5515_MOESM3_ESM.xlsx-OT-ASTRAL_LYSATES-Unnamed_8
Genes (190): FAM167A SLC38A2 SMPD1 ERG28 RFTN1 NRGN BMPR2 LIFR SOCS3 ACVR2A ZSCAN18 ACTN2 LDLRAD3 CCDC184 P2RX3 TNFRSF1A IL6ST LDB2 ACACA SHISA6 NCOA4 PEG3 HMGN3 RNF149 TAX1BP1 STOML3 XPR1 APOE CRY2 ENTPD4 MFAP3 DNER FGFBP3 KCTD8 FAM234B MYL11 ACAT2 SLC6A17 SIX3 TSPAN31 LAPTM4A SLC20A1 KIF1A PCDHA5 MAP3K5 TSPAN7 CEP131 MYL1 CACNA1E APLP1 IFNGR1 SEC14L1 TMEM200A MAP9 PEG10 SYT13 ELMOD1 RHOU HSD17B7 ISLR2 CTSF SPG11 ITM2C FLCN NFU1 CTXN1 LRRC3 LSS ZNF544 TGFBR1 SYT11 HIVEP2 MID1IP1 SLIT1 ECEL1 MEF2D LRRN3 MARCHF1 SIK2 LHFPL6 TCEAL1 FAIM2 ENOX2 STOM SERPING1 PCSK1N LRIG1 ABCD1 UBXN2A ACSS2 ACVR2B COX15 WHRN GABARAPL2 AP5B1 PPDPF TMEM59 MPND YIPF1 AKAP11 PPTC7 MCOLN1 RAB30 CEMIP LYRM1 RNF11 FTH1 TBC1D20 ORMDL1 RAB33A PCM1 STARD3 PLD3 ST8SIA2 MPV17L2 RAB40C PLPPR4 NPTX2 PSAP ERF CLMN SLC7A1 DHCR7 NSDHL TMEM130 FTL PAK6 MYH3 PCDHGA6 SC5D ATP2A2 ACVR1B FAR1 CD63 APLP2 BACE1 ZFHX2 SERINC1 B4GALT5 LIF NSG1 MVK ATG9A ACLY FABP3 SYT5 DAGLB LRRN1 PPP1R14C ABCA1 ABCA3 NDFIP1 NIN TSPAN5 TMEM74 STK11IP KCNQ2 SLC6A15 TMEM59L KIF26B PTN TSPAN3 SCN9A TMEM192 FASN FDPS BBS5 HDAC5 TCEAL2 SEZ6L SLC2A6 RET AP5Z1 ATRN BSDC1 CLN5 B4GALNT1 NBR1 MYL4 CELSR2 MVD CNIH4 ARG2 NDFIP2 RNF130 GDE1 ZFYVE1 PCDHGB7 CALCOCO1 TM9SF1

Column: 12035_2025_5515_MOESM3_ESM.xlsx-OT-ASTRAL_LYSATES-Unnamed_10
Genes (159): RHOB ORAI2 H3C15 SLC39A7 MYSM1 CINP PPP2CA CD151 CXCR4 DCTN5 FBXL2 RPL30 RNH1 MCEE THSD7B COX6B1 CHMP5 ANKRD54 TMX4 TMEM41A SLC37A3 PTPMT1 ANKRD35 CLN8 ATXN7L3B MDH2 TRIM41 GYPC DNAH5 ZSCAN21 TSLIG3C HNRNPA0 RPS26 LAGE3 TMEFF2 H1-3 PTOV1 CHCHD5 NOAZFP CRIM1 C17orf100 ABRACL HERPUD2 GEMIN7 MT-ND2 TOMM5 CMC4 NFXL1 MALSU1 RPA3 RECQL5 RGS10 TMEM167A SERINC3 TBP ADSL RPL18A LDHAL6B SH3BP5 SH3BGRL2 SLC2A4 HNRNPAB TUBB4A DYNLL2 TSPAN13 RP1 ALOX12 F2R JTB TUBB3 TIAL1 NUDT15 MAP3K10 MAGEE1 RPH3AL EIF1B UBL5 H1-2 MOB1A UBE2E1 ITCH PPP1R1C TPM1 BDNF UFSP2 NFYB FAM185A MRPL53 CLDN12 TP53INP2 ZNF555 SFN MAPK12 SLC25A42 DPH3 LRRC55 CD55 MTFR2 CD59 DEGS1 CLCNKB HPCA APOC1 TSR2 MT-ND3 NUBP1 ALG3 ELOVL4 RPL37A ARR3 RPP40 TMBIM6 ELOF1 MLLT11 CNBP MT-CO3 TCN2 IGFBP2 HNRNPA1 GAP43 CHMP1B C1orf167 UBE2A PPP1R1A MAPK15 GTF3C6 DAGLA LY6H TMT1A FBXO21 DCD PPIF ZNF428 LAMTOR3 TMEM50B TMEM9B ANP32E DCAF6 CHMP2B DHDDS RPS12 SLC11A2 DNTTIP1 CCDC83 COX17 AASDHPPT DGAT1 CHCHD2 YIPF2 SLC35F2 ADAP2 TSPAN18 MT-CO1 COX7B S100A1 FBXW2 NUDT6 NKAIN3 MDK

Column: 12035_2025_5515_MOESM3_ESM.xlsx-OT-ASTRAL_LYSATES-Unnamed_12
Genes (51): SERPINI1 BNIP2 PIGL GNG4 RAB5C MT-ATP8 TUBB HMGCR FAM89B SCGN GABPB1 DPP6 ZBTB3 MTFR1L UPF3A DSEL C1QL4 PIP4P2 CYP51A1 ST8SIA4 CCSER2 TMEM41B CACNA1B COA4 SMOC2 PRADC1 CKM EBP NPR2 RALGDS VGF CERK PCDHA4 SPART AKR1C2 DACT2 MT-ND1 TMEM132B TMEM123 PTPRO COL6A1 MSMO1 SQLE FADS2 TBC1D12 HINT1 INPP5K SELENOM SCN3B TMEM176B TMEM39B

Column: 12035_2025_5515_MOESM3_ESM.xlsx-OT-ASTRAL_LYSATES-Unnamed_14
Genes (14): PRKACG SORCS2 ZNF138 HMGCS1 SELENOK NSG2 FDFT1 PEA15 SCD KDELR1 PLEKHB2 DNASE1 ITM2B PCSK1

Column: 12035_2025_5515_MOESM3_ESM.xlsx-EXPLORIS_LYSATES-Unnamed_10
Genes (20): WDR77 MCTS1 BRD3 CNPY2 ATCAY EIF3M RHOA ELOC SARM1 GPHN VAPA LASP1 YKT6 XPO1 HPRT1 BLMH KIFAP3 VPS29 ACOT9 VBP1

Column: 12035_2025_5515_MOESM3_ESM.xlsx-EXPLORIS_LYSATES-Unnamed_12
Genes (14): GNA13 NUMA1 IGFBP5 LSM8 RPN2 WDR37 VGF RAB5B PEG10 AP1B1 CSRP2 MSI2 RAB8A WDR82

Column: 12035_2025_5515_MOESM3_ESM.xlsx-CLO_CTRL-Unnamed_2
Genes (528): UBN2 NSG1 MPV17L2 RNF130 ASAH1 RPL18A PLD3 MRPL52 SMPD1 H3C15 KIF26B RNF11 OLFM2 DAGLB ANKRD54 ECEL1 COX7B TSPAN6 CNBP DNASE1 RPS12 TBC1D20 ABHD4 ATPAF1 LDLRAD3 CACNA1E TMBIM6 ZNF555 ATXN7L3B CLPTM1L SERINC3 FAR1 NIN ANKRD35 MEF2D SLC20A1 LRRN1 PTOV1 PALM2AKAP2 ANKRD46 ENPP1 LY6H GABARAPL1 PTN GNG2 HDAC5 ARR3 ABCA1 TMEM59L RFK SCD ADAP2 ZNF428 ACLY KDELR1 PJA1 CCDC184 TRMT10A MYL1 NPC2 TNFRSF1A SLC2A4 SLC30A1 ABCD1 HNRNPAB CCDC106 SPG11 C17orf100 PSEN2 PPP2CA TMEM130 ISLR2 SLC2A6 MCOLN1 SEC14L1 PRDM15 AXIN1 TCN2 MT-ND2 TSLIG3C ABRACL ATRN C1orf167 THSD7B TMEM167A SH3BGRL2 FGFBP3 MYSM1 CDR2L MAPK12 ELMOD1 EPHA5 TM9SF1 PCSK1 S100A9 CD46 GDE1 PWWP3A ZNF138 B4GALNT1 FDPS TMT1A ASXL1 KIF1A CALCOCO1 NUDT6 BMPR2 CCDC136 CINP TMEM115 TAF13 CHCHD5 MCEE TMEM126B WASHC2C NCOA4 ORAI2 BCO1 SPNS1 BCL2 SYT11 COMMD8 LHFPL6 HADHA DAGLA HNRNPA0 MKNK2 LDHAL6B ITM2C MGAT4A DGAT1 IFNGR1 HNRNPA3 DNAH5 RPA3 UBXN2A PPIF DCAF6 H3-3A CMC4 PCDHA5 PRKACG PPP1R14C MOB3A S100B TMEM74 LRRC55 MORF4L1 RECQL5 TSPAN13 YIPF1 LDB2 MYL11 NFXL1 MANBA MAP3K5 CD59 RPS26 PVR SLC38A10 TBC1D25 SLC38A2 ENTPD4 FLCN MT-ND3 SELENOK PKIG GRN ZSCAN26 CD151 LYRM1 SLC6A15 MED19 ARL6IP1 RAB30 SLC39A7 AKR1B15 MVK SLC38A9 HSD17B7 RCBTB1 SUPT3H YIPF2 PPP1R1A JTB ACSS2 BBS5 ACTC1 CBX4 ANAPC15 SH3KBP1 TCEAL2 RHOU LRRC3 MARCHF1 SLC4A10 HIVEP2 PPTC7 RBX1 NOAZFP FBXO44 POLR3GL VSTM2A CHST14 TNRC18 PCM1 CTSL PTPMT1 APLP1 DCTN5 SYT5 BMPR1A FAM234B STARD3 FBXW2 DYNLL2 ACAA1 SLC16A2 RAB40C GLG1 ZNF254 FAIM2 MIER1 ATXN7L2 PLBD2 ARMH4 MARCHF6 ORMDL1 ST8SIA2 ACAT2 SFN UBE2A CLN5 MOB1A ZSCAN18 COX17 CFAP97 CEMIP SOCS3 RNF13 DNER MT-CO3 SLC36A4 MAP9 MPND TMX4 RTL8A RBIS NTNG2 TGFBR1 CRY2 MYH3 MAP3K10 TBL1X MID1IP1 CYSTM1 MALSU1 TTC33 SLC11A2 RP1 ACVR2A SVBP MVD GRM2 MYL4 EPAS1 PCDHGB7 ATG9A AIG1 MLLT11 NCAPD3 TRIM41 SIPA1 AKAP11 NBR1 KIAA2013 BACE1 NUDT19 CTXN1 ENOX2 TLE5 TSPAN5 ELOF1 CLDN12 NUDT15 RNF149 TMEM198 TSPAN18 TSPAN31 IL6ST TMEM9 HERPUD2 STK11IP SIK2 IFT20 ZSCAN21 METTL15 DCD ARG2 PEA15 HPCA MRPL53 RPL30 ZFYVE1 UBE2E1 CHMP2B TMEM50B RFX3 ELOVL4 WHRN CDK18 AP5B1 RBM24 SYT13 SHISA6 SLC35B2 TAX1BP1 GABARAP TPM1 CLCNKB PLPP3 GTF3C6 GIGYF1 MAPK15 TNS1 LIF TSPAN7 CD55 MACROD2 DEGS1 FBXL2 INSM1 MLLT3 SLC35F2 SENP2 TMEM41A BDNF SCN9A TUBB4A SERPING1 FAT2 TMEM59 PCLAF LRRN3 MFGE8 TMEM192 GYPC CHCHD2 SLC17A6 ATP2C1 ACVR1B H1-3 STOML3 MIEF1 MAGEE1 COX6B1 ACVR2B TMEFF2 MAP3K20 RPH3AL MDK B4GALT5 SH3BP5 ATP2A2 SLC49A4 TP53INP2 NCALD SEZ6L APOC1 BLOC1S6 TCEAL1 SLC25A29 MMP16 SLC37A3 SLC25A42 CTSF PLPPR4 KCNK10 RET ZHX1 EEIG2 ZNF544 NFYB ADCY3 APLP2 SBNO2 DNAJC14 KIDINS220 PKP1 CEP131 SKI PSMC3IP KCNQ2 PPP1R1C PPP1R37 TMEM151B DPYS RLIG1 SLC22A17 CHMP1B TSPAN9 PEG10 LAMTOR3 MT-CO1 NRGN SPOP TUBB3 ACTN2 UFSP2 ERF ITPK1 CNIH4 CRIM1 IGFBP2 TSPAN3 CKS2 XPR1 LRIG1 ABCB8 FAM167A H1-2 LAPTM4A MBIP CLN8 KCTD8 NKAIN3 EIF4E3 FAM185A ADSL ZFHX2 DPF3 TMEM9B CLMN ALX1 ERG28 SLC6A17 TBP YRDC EIF1B PAIP2 MTFR2 RGS10 COX6A1 RFTN1 PDE6D GEMIN7 CCNB1 COX15 BCKDK PNMA1 NETO2 ITM2B ANP32E CCDC83 UBL5 SLC22A15 TIMM23 NUBP1 FGF14 ASIC1 RAB33A PCNX3 GAP43 SIX4 TSR2 SLC7A1 CMC1 SIX3 APOE CHMP5 TOMM5 DOCK9 CDK17 NFU1 FBXO21 SERINC1 TMEM200A F2R EPG5 ALG3 DPH3 S100A1 HNRNPA1 PPDPF LIFR SLIT1 DHDDS NPTX2 CXCR4 STOM SC5D FTL CD63 SYTL2 AP5Z1 PLEKHB2 TIAL1 UBN1 RHOB SCRT1 NSDHL NDFIP2 NSG2 MDH2 CELSR2 SCG2 ABCA3 HMGN3 NDFIP1 WDFY1 NUSAP1 PEG3 ITCH ALOX12 LAGE3 MFAP3 DNTTIP1 SORCS2 OFD1 RPL37A BSDC1 PAK6 PCDHB11 AASDHPPT PCDHGA6 RPP40 MSI2 SMAD2

Column: 12035_2025_5515_MOESM3_ESM.xlsx-CLO_CTRL-Unnamed_4
Genes (23): GPX1 WDR77 ACSL4 LASP1 CUL4B KIFAP3 ATCAY BRD3 ACOT9 SARM1 EIF3M YKT6 XPO1 CNPY2 ELOC MCTS1 HPRT1 GPHN VBP1 VPS29 VAPA UGDH BLMH

Column: 12035_2025_5515_MOESM3_ESM.xlsx-CLO_CTRL-Unnamed_6
Genes (15): PSAP RNH1 FTH1 HMGCS1 CPE P2RX3 RHOA FABP3 PCSK1N DHCR7 FDFT1 FASN GABARAPL2 LSS ACACA

Column: 12035_2025_5515_MOESM3_ESM.xlsx-RIS_CTRL-Unnamed_2
Genes (418): EIF1B BANF1 DEGS1 SEC22A MT-CO1 UVSSA RCHY1 ALG10 BNIP2 COA4 C1orf167 KCTD7 IFT46 HELZ2 NUBP1 DNAJC15 NDUFB7 C2CD2 HEMK2 CLDN12 ZNF24 TMT1A ADCK1 FURIN PTTG1IP CUEDC1 PCDHA4 HNRNPAB SERINC3 BASP1 PWP1 SLC11A2 CNDP2 UQCRH FSAF1 LAGE3 ALOX12 CHCHD2 UBE2B ZSCAN21 ITCH COMMD4 DSTN CNBP RNF114 USP25 COX6C CRIM1 NPRL3 COL6A1 RP1 KLHDC10 PPT2 DYNLL2 DAP CROT TUBA1C TATDN3 PEDS1 FRRS1L COX7B TMEFF2 RPP40 GAP43 TBP C1QL4 ZNF141 VCPKMT ZNF555 UBE2F TMEM167A ROMO1 TMEM176B PRADC1 NUDT15 DCTN5 HERPUD2 MAU2 TSPAN18 RALGDS SLC39A7 PPIF RNASEH1 VOPP1 GEMIN7 ARR3 LGALS7 CLCNKB GMEB2 HINT1 MOXD1 C17orf100 DNTTIP1 ZBED8 LAMA5 AKR1C2 SLC25A28 SCN3B NPR2 GPX7 H2BC26 MCEE TOR1A MT-ATP6 CNOT6 PHOSPHO2 SH3BP5 GRIK5 HPCA TMEM123 NDUFB6 SCD F2R PCSK1 HMGCR NUDT6 SELENOM RPL37A ZNF428 TMEM50B TUSC1 MEIS1 UBE2A MEN1 TSPAN13 PCBP4 UFSP2 FPGS TMEM256 TUBB3 SFN FBXO21 TULP4 TSR2 PPP2CA SLC2A4 NSG2 C1orf52 TSLIG3C MRPL53 NXT1 SELENOI PPP1R1C SELENOK PTPMT1 PEX10 DBI EYA2 KLHL4 PPP1R1A MT-ND3 CST6 CHMP1B HMGN4 DCAF6 HNRNPA0 ACTG1 MT-CO3 LPGAT1 YIPF2 MDK MRC2 ITGA6 FAU LIMS1 MAP3K10 SLC35F2 GPR87 DHDDS ZNF91 SLC25A42 ZNF48 CMPK1 SH3BGRL2 TCN2 UPF3A SLC38A5 SERPINI1 MAPK12 S100A1 GJC1 CINP DTWD2 FBXL2 TMEM41A STX1A MLLT11 CKM IGFBP2 FAM131B MT-CYB EBP CD59 ZBTB18 ALG3 TMX4 EIF4E2 LCN1 NUF2 FGF12 TMEM41B SLC37A3 UBL5 KDELR1 ADAM9 CSGALNACT1 PLEKHB2 TIMM22 DRAXIN PTPRO APOC1 NDRG2 FHL1 SCGN RXRA MALSU1 GLRX BEX4 TXN2 NSD1 DCD LIPA TJP2 DPP6 DGAT1 ADSL H2BC5 CXCR4 TMEM9B CACNA1B GTF3C6 DUSP23 RAB6D GNG4 MTFR2 GABPB1 THSD7B SORCS2 MRPL32 PRKAB1 MDH2 AASDHPPT MYO1A FZD8 TMEM39B GYPC CD55 LRCH3 NXF3 RPH3AL SCML4 PRDM10 RPA3 RGS10 ZNF568 COA6 MAPK15 ANKRD54 ABRACL FBXW2 APOL4 SMOC2 MBTPS2 RTTN APOC3 AP2S1 TUBB4A ANKRD35 SOAT1 RPS26 LAMTOR3 ARL1 CYB561 COX7A2 RPS12 ELOVL4 DGCR2 PISD SCGB1D2 IVL LAMTOR5 DAGLA TIAL1 FAM89B KYAT1 MTFR1L RECQL5 PTOV1 RAB9B SYN3 DTD2 CD151 ADPGK EID2 H1-2 NFXL1 RNF185 ISCU RBBP9 COX17 NAT1 RAB5C JTB LY6H CMC2 LDHAL6B SURF4 WDR25 MAGEE1 DNASE1 SEC11A RHOB YAF2 ITM2B TBC1D12 SPART BPIFA1 ELOF1 TUBB CNTFR MTURN COQ10A CLN8 CCDC83 PRKACG ATXN7L3B DYNC2LI1 H3C15 LMAN2L ISOC2 WBP1L NDUFAB1 UBE2E1 ORC6 CLN6 PIGL EML5 CHMP2B RPS7 H1-3 PIK3IP1 BDNF TPM1 PRKAG2 NARF RPL30 TMBIM6 INPP5K CHMP5 HDAC3 NR2F2 RNH1 ADAP2 PIP4P2 NKAIN3 CDK3 FAM111B TBC1D1 ANP32E CMC4 TMEM178A RPL18A NOAZFP CCSER2 CSNK2A2 PARD6G SMIM12 SQLE NFYB NEMP1 ZBTB3 TMEM132B MT-ATP8 MYSM1 CHCHD5 MRPS24 ONECUT2 PLCXD3 DACT2 STK16 MRPS12 FNTA FADS2 TRIM41 PLEKHG3 ORAI2 MAX MFNG ZNF138 HYPK AIMP2 PGK2 PAN3 SNX24 CERK SDHC COX6B1 DENND6A ST8SIA4 DSEL PIGQ DNAH5 TRO MT-ND1 FAM185A GPAM MRPL12 MOB1A LRRC55 PEA15 DPH3 CDIPT TOMM5 RPGR MSMO1 MT-ND2 TP53INP2 COA1

Column: 12035_2025_5515_MOESM3_ESM.xlsx-RIS_CTRL-Unnamed_6
Genes (10): CYP51A1 HNRNPA1 EIF3M RAB5B UBQLN1 FDFT1 HMGCS1 VGF IGFBP5 CSNK2A1

Column: 12035_2025_5515_MOESM3_ESM.xlsx-CLO_RIS-Unnamed_2
Genes (425): LRRN1 HMGCR PTMS IL6ST KIF26B MID1IP1 CETN3 TNFRSF1A ORMDL1 TGFBR1 TMEM59 FGFR1 AKR1C2 SELENOM PLPPR4 GTPBP2 SIK2 NIN LRIG1 PPP1R14C HMGN3 SYT13 BNIP2 TEX264 ADIPOR1 FAM89B PREPL RNF149 MIB1 RELL2 PRKACG DACT2 SMOC2 YIPF1 MTFR1L PCSK1 UQCC4 ACTN2 ACSL3 MT-ND1 RALGDS MLH3 SEC14L1 MRPS18C RNF130 SLC20A1 CTXN1 CHL1 PLEKHB2 SHISA7 B4GALNT1 RAB40C IFNGR1 APBB3 PTPN21 BBS5 SLC5A6 MEF2D CEP131 FAM167A SLC6A15 TXNL4B APLP1 GLI3 YBX2 TMEM86A RET MPV17L2 AKAP12 TSPAN5 ATG9A IL17RD GPR107 MVD SLC26A11 NCOA4 MFSD11 TMEM151A ZNF138 KLHDC8A COA4 CLCN6 CLDN6 TAX1BP1 TMEM192 B4GALT5 TMEM200A ZNF544 CNN2 SCN3B SQLE LRP11 NRGN RELN BSDC1 PCYT2 SYNGAP1 GLCE TMEM132B FAR1 ENTPD4 SPG11 TMEM135 CD63 HDAC5 NSG1 GRIA1 SHISA6 ABHD17C ERF SELENOK FAIM2 ZSCAN12 SLC38A2 LPAR2 SLC19A2 SNX9 GPCPD1 YIPF4 TMEM167B ROR1 ATRN KPLCE MYL1 PPDPF TGFB1 NSG2 SLC7A1 FDPS LRIG2 GJA1 BLVRB NDFIP1 LRRN3 P2RX3 APLP2 GDPD5 MAP1LC3A KCNAB2 INPP5K DSEL ACVR2A NRSN2 ZBTB3 EBP ECEL1 MTUS2 CLCN5 SPG21 SERINC1 GRIA2 XPR1 FAT3 SCD BMPR2 SORCS2 AP5Z1 RAB33B ARID3B TMEM59L MARCHF8 MAP3K13 KLHDC3 ZNF169 LIFR NINJ2 ARF5 STOM NDFIP2 DAG1 TAOK3 SPART EMX2 PCDHA4 CALCOCO1 FBXL12 LDLRAD3 ZBTB39 PCM1 PCSK1N SEZ6L2 KCTD2 LYRM1 NPDC1 RAB5C MGAT2 HCN3 GNG4 PXDN PCYT1B AGT IL13RA1 LHFPL6 CERK CEMIP COL6A1 NPTX2 NRP1 CACNA1E COX15 FTH1 TMEM53 SOCS3 NAB1 LGI1 ITM2B PTN FGFBP3 PTPRO IL1RAP RRBP1 SIX3 LCORL TCEAL2 ZUP1 CLN5 POLK RETREG3 ANKDD1A LAPTM4A HLA-B SORT1 ZFHX2 RAB33A KIF1A PTP4A3 PTMA MAN2B2 KDELR1 TMEM41B SCRT2 ABCD1 HSD17B7 TBC1D20 GAREM2 PGAP4 SC5D SEZ6L CCDC184 C1QL4 BMERB1 IDH1 PCDH7 STARD3 NSDHL SEMA4G TMEM176B SLIT2 CLMP CNIH4 TPRG1L SYT5 ZFYVE1 FAM234B VASH2 MTMR3 RNF11 ARG2 AP5B1 HINT1 ISLR2 CNKSR3 GPT2 TMEM97 ACSS2 SFT2D2 DNER RBP1 CELSR2 NBR1 CKM TUBB PRADC1 RHOU NCOA7 SARAF GABARAPL2 RPUSD4 DHCR7 TMEM123 TSPAN3 DPP6 ENDOG ST8SIA2 APOE SNN FADS1 PCDHGA6 FXYD6 NCR3LG1 TSPAN31 SLIT1 IDI1 LIF ZNF407 ZNF436 TBC1D12 BACE1 WHRN DDR1 UBXN2A ACVR2B CYB5B HMGN1 RAB30 UPF3A PCDHB3 MARCHF1 TMEM130 IGFBPL1 PLD3 INO80C MYL11 HIVEP2 PCDHA5 PCDHGA5 TCEAL1 BLOC1S3 MYL4 SCGN SERPINI1 C2CD3 SMPD1 PEA15 ACVR1B KCTD8 MPND TMEM74 ZSCAN9 SV2A SLC2A6 TRIM65 SERPING1 SNRNP48 KCNQ2 LDB2 TRUB2 PNMA8C LDLR ZNF740 JAK1 MAP9 RB1CC1 RETREG1 GDE1 SPATS2L ELMOD1 CACNA1B ABCA3 MT-ATP8 MCF2L PSAP SH3GL2 RCAN1 PAK6 DAGLB FOXJ2 RFTN1 ITM2C FZD1 STOML3 MYH3 ABHD5 NFU1 ATG2A PI4K2A MVK RPGRIP1L FTL LRRC3 EPHB1 ZSCAN18 PIGL ABCA1 RETREG2 KIF17 CCSER2 CRY2 TM9SF1 PCDHA10 MSMO1 ZFAND5 CTSF TSPAN7 MTMR4 FLCN PFKFB4 MAP3K5 TSPAN14 ST6GAL1 PPTC7 AKAP11 NPR2 DNASE1 TMEM39B TIMM17A DIRAS1 PIP4P2 GABPB1 CLMN FNIP2 MMGT1 MCOLN1 CACHD1 TMEM121B FBXL20 PEG3 SLC6A17 CAMKMT MAP6D1 ENOX2 PACSIN3 GNB4 STK11IP NDNF ST8SIA4 SCN9A TMEM258 GABBR2 ERG28 ABHD17B PCDHGB7 BCAS3 MFAP3 METTL17

Column: 12035_2025_5515_MOESM3_ESM.xlsx-CLO_RIS-Unnamed_4
Genes (17): SURF4 NUMA1 RPN2 GNA13 ASAH1 RAB5B HMGA2 NCS1 LSM8 RAB8A WDR37 TTC5 IGFBP5 WDR82 MSI2 AGAP3 AP1B1

Column: 12035_2025_5515_MOESM3_ESM.xlsx-CLO_RIS-Unnamed_6
Genes (19): ACACA LSS ATP2A2 ACAT2 FASN ACSL4 CYP51A1 FABP3 HMGCS1 CSRP2 DHCR24 SYT11 PEG10 ECHS1 VGF FDFT1 PRXL2A FADS2 ACLY

Column: 12035_2025_5515_MOESM3_ESM.xlsx-ASTRAL_NUCLEI-Unnamed_2
Genes (97): COA7 ATXN1 DYRK2 CFDP1 PPP1R9B OXR1 TFAP4 CCDC86 ZNF500 PIAS3 DCTPP1 NGRN CEP43 NHLH2 GINS3 SMAD5 UBE2K ZNF274 DPF3 PARP6 LCOR PDIA3 NUDC PFDN2 STARD3 CDCA5 DTNBP1 KPNA4 HMG20B ABCC6 PRNP CEP152 CHM UIMC1 LIMD2 AMDHD2 DTX4 ZC3H15 FAM222B TAF4B CDK2AP1 DRG1 ROGDI CDK5R1 UBE2E1 ZNF420 WWP1 MAPK14 EPOP PCNP PPRC1 SURF2 PAPOLA ACACA DCUN1D2 TTN UAP1 DPM1 CLIP2 TIMM13 IL17RD RNH1 PSME1 SKIL TRIM25 MMS22L RPS27A PFDN5 ZNF7 PDE4DIP RABGEF1 MAPKBP1 GNB1L RNF7 LENG1 USP30 TACC1 CAMK2A ACACB RNASEH2C PPM1B ZDHHC5 APC FYRD1 SKI JAZF1 PITPNC1 SPAG1 KPNA3 SPTY2D1 CHML BMPR2 CRTC3 IKZF2 RGS3 HSPB1 ASAP3

Column: 12035_2025_5515_MOESM3_ESM.xlsx-ASTRAL_NUCLEI-Unnamed_4
Genes (127): NEUROD1 RBFOX3 ERI1 KIF2C TUBB3 NCAPH RPS21 ZNF414 CYCS CENPL CENPN S100A4 CCDC82 LIPA S100A1 KDM4C TEAD4 SIRT1 KLHL41 USP28 LAGE3 ITPR1 INCENP NEXMIF RPS19BP1 SORT1 FCHO1 DES ZNF501 DERPC ZNF146 CCNJ KIF22 GYG2 NAV3 KCTD15 TCF4 AURKB G3BP1 ELOF1 PRC1 SS18 HAUS7 KIF23 FAAP100 DCUN1D4 ANGEL1 IRF9 CCNB2 HASPIN P4HA2 ZNF749 PURG RAD23A PRKG1 TCF3 LYAR CELF5 ESF1 R3HDM2 EYA3 POLR2J2 WRN RMI1 ZNF350 POLR1F MLLT10 POU2F2 ZNF391 TYMS ANKRD10 TSPYL2 SGK2 PKN2 CKAP2 SELENBP1 UBE2E2 PAXX MCM6 VMP1 PRKACA PLTP RPS12 RBMS2 FOS FYN PDLIM4 SP1 RAB40B CENPH CETN3 ZNF486 PM20D2 BCL2 PLAGL2 PALLD TIMELESS VIM KLF16 G2E3 UBE2C TARBP1 ZNF550 TCTN3 SPATA2 RPL30 PLEKHO1 ATAD2 PINX1 CENPI EFNB1 POLR1G MKI67 ZSCAN9 ZFP30 ORC6 ZRANB2 TCF7L1 TCIRG1 ZCCHC9 C2CD2 SSH3 CDCA7L MCM2 CDKN1B TRPS1 ZNF709

Column: 12035_2025_5515_MOESM3_ESM.xlsx-ASTRAL_NUCLEI-Unnamed_6
Genes (95): F8A1 CPEB3 ACOT7 TCEA2 SH3GLB2 GBP2 SH3BGRL2 PTPMT1 ZNF766 CXXC5 HLTF CENPK MOB2 GLRX SNRNP35 MAP2K6 TYRO3 NET1 OTUB2 SMDT1 TFE3 NDRG1 FBXL4 OPTN EPN3 NACAD ZC3H10 SUMO2 NAXE DHCR7 GPBP1 TPI1 H2BC12 CASP3 DAG1 POLR1H EBP HMGN4 LORICRIN PPCS NPEPPS PKNOX1 ZNF771 RAB6B GRIPAP1 LMO3 CRABP2 NME1 PPP2R5A ACTN4 NIF3L1 COMMD1 PAFAH1B2 SYCE1 PIP4K2B PPP2R5D TEX264 METTL17 CARD19 SP3 TAGLN3 TSNAX ZNF507 N4BP1 PSRC1 NUDT3 ARL2BP ZNF808 TBC1D1 ANKRD16 TMX4 RAB6A ARID3B SLBP TACC2 NEDD4L HACE1 ZNF589 TESC LTA4H PDE4D ZNF641 NDUFB5 PAK6 SETD7 GPATCH2 SEC14L1 PPP2R5B CRCP LDB2 ZNF213 PITHD1 DCUN1D1 FDPS UVSSA

Column: 12035_2025_5515_MOESM3_ESM.xlsx-ASTRAL_NUCLEI-Unnamed_8
Genes (79): UBE2N PAK5 ARHGDIA PPM1E BOD1L1 CSRP2 TSPYL4 SARNP PIAS1 FABP3 PTPA BRSK1 YWHAQ SNF8 CPEB4 NCOA4 AKAP11 SWAP70 CMTR2 NSFL1C ZNF93 WWOX UBQLN2 APBA1 ACLY MSANTD1 SMURF1 RABGAP1L CRK IQSEC1 WWP2 CALR MAPT SH3GLB1 CALCOCO1 ARMC7 B4GALT2 CEMIP JUNB CSTB NSG1 YWHAG PRUNE1 RTN4 CEP20 CIC SCD PSME2 YWHAB TMEM97 NAV2 RTN1 PLCXD2 YWHAE YWHAZ UCHL1 LTF PAK1 SORBS2 APLP2 SYN1 APLP1 CAMK4 FTH1 HDAC11 CPEB2 SIX3 CRABP1 ZFP41 CC2D1A ERF SCRN1 SYAP1 PIMREG CHD5 CNDP2 KDM4D CDK17 PPP1R7

Column: 12035_2025_5515_MOESM3_ESM.xlsx-ASTRAL_NUCLEI-Unnamed_10
Genes (29): LAMB1 ZCCHC12 XPA PDLIM7 HIRIP3 GPATCH4 CENPS DNAJC21 KIF20B RREB1 CALB1 MOB1A KIF14 EIF2D PAWR ABRAXAS1 RNF138 NCOA3 BCL11A MACROD1 ZNF593 MND1 ATP8A2 PCM1 CENPX TMF1 FTSJ1 NPM3 ZNF25

Column: 12035_2025_5515_MOESM3_ESM.xlsx-ASTRAL_NUCLEI-Unnamed_12
Genes (36): ADARB2 CHTF8 CAMK1 SIRT2 NOPCHAP1 MIS18A ZNF490 PRKCA TET3 SPAG5 DCAF4 CRIPT MAGOH BTF3 SLC39A9 NUDT11 COTL1 HMGN1 PSME3IP1 DGUOK EXO1 MICOS13 POU4F2 PRMT2 NPEPL1 NUCLEOLIN PTMA ZNF524 SAPCD2 SREBF1 ZNF653 DHCR24 FAM169A GMCL1 PEA15 RRN3
